Paper: PMC5657449
Gene lists read by software from the paper's tables and supplementary files (Rummagene). Names were converted to human gene symbols, whatever the organism studied; row order is not kept.

Column: v1.xml-Table_1-Gene
Genes (12): TXNRD2, KCND3, ATM, DNAH5, HSD17B2, FSHR, HSPB1, TANC1, KDM3B, XRCC1, MYO3B, IFNK
